Paper: PMC10998316
Source: Rummagene, which extracts columns of genes from supplementary tables. Genes are given as human symbols even where the study used another organism, and not in the table's order.

Column: 40478_2023_1695_MOESM1_ESM.xlsx-List_of_genes_NGS-ABCB1
Genes (47): ABCG2, ABHD5, ABI1, ABI2, ABI3, ABL1, ACTL6A, ACTL6B, ACVR1, ACVR1B, ACVR2A, ACVR2B, ADGRB3, ADGRG6, AGTR2, AJUBA, AKAP9, AKT1, AKT2, AKT3, ALDOA, ALK, ALPK2, AMER1, APAF1, APC, APC2, AR, ARAP3, ARFRP1, ARHGAP35, ARID1A, ARID1B, ARID2, ARID5B, ASXL1, ASXL2, ATM, ATR, ATRX, AURKA, AXIN1, AXIN2, AXL, B2M, BAP1, BARD1

Column: 40478_2023_1695_MOESM1_ESM.xlsx-List_of_genes_NGS-BCL10
Genes (47): BCL11A, BCL11B, BCL2, BCL2L1, BCL2L12, BCL6, BCL7A, BCL7B, BCL7C, BCLAF1, BCOR, BCORL1, BIRC2, BIRC3, BLM, BMI1, BMPR2, BRAF, BRCA1, BRCA2, BRCC3, BRD7, BRD9, BRIP1, BRK1, BTG1, BTK, CALR, CARD11, CASP8, CBFB, CBL, CBLB, CBLC, CCDC107, CCND1, CCND2, CCND3, CCNE1, CD274, CD28, CD36, CD58, CD70, CD79A, CD79B, CDA

Column: 40478_2023_1695_MOESM1_ESM.xlsx-List_of_genes_NGS-CDC25C
Genes (49): CDC27, CDH1, CDK12, CDK4, CDK6, CDK8, CDKN1A, CDKN1B, CDKN2A, CDKN2B, CDKN2C, CEBPA, CHD1, CHD2, CHD3, CHD4, CHD6, CHD8, CHD9, CHEK1, CHEK2, CIC, CIITA, CITED2, CNOT9, COQ6, CRBN, CREBBP, CRKL, CSF1R, CSF3R, CSNK1A1, CTCF, CTNNA1, CTNNB1, CTNND2, CTPS1, CUL4B, CUX1, CXCR4, CYFIP1, CYFIP2, CYP1A1, CYP2D6, DAXX, DCK, DCTD, DDR2, DDX3X

Column: 40478_2023_1695_MOESM1_ESM.xlsx-List_of_genes_NGS-DDX41
Genes (49): DHX15, DICER1, DNAJC21, DNMT1, DNMT3A, DPF1, DPF2, DPF3, DPYD, DROSHA, EBF1, EGFR, EIF1AX, ELANE, ELF3, EMSY, EP300, EP400, EPHA2, EPHA3, EPHA5, EPHA7, EPHB1, EPHB2, EPPK1, ERBB2, ERBB3, ERBB4, ERBIN, ERCC2, ESR1, ETNK1, ETV6, EXT1, EXT2, EZH2, FADD, FANCA, FANCB, FANCC, FANCD2, FANCE, FANCF, FANCG, FANCI, FANCL, FANCM, FAS, PRXL2A

Column: 40478_2023_1695_MOESM1_ESM.xlsx-List_of_genes_NGS-FAT1
Genes (47): FAT2, FAT4, FBXO11, FBXW7, FGF10, FGF19, FGF3, FGF4, FGF6, FGFR1, FGFR2, FGFR3, FGFR4, FH, FLT1, FLT3, FLT4, FOXA1, FOXL2, FOXO1, FOXP1, FOXR2, FRS2, FSHR, FUBP1, GATA1, GATA2, GATA3, GATA6, GFI1, GLI1, GLI2, GNA11, GNA13, GNAQ, GNAS, GRIN2A, GSTP1, H1-5, H3-3A, H3-3B, H3C14, H3C2, H3C3, HLA-A, HLA-B, HLA-C

Column: 40478_2023_1695_MOESM1_ESM.xlsx-List_of_genes_NGS-HNF1A
Genes (46): ELP1, HOXB13, HRAS, ID3, IDH1, IDH2, IGF1R, IGF2R, IKZF1, IKZF3, IL6ST, ING1, INPP4B, IRF2, IRF4, IRF8, IRS2, ITPKB, JAK1, JAK2, JAK3, KANSL1, KBTBD4, KDM5C, KDM6A, KDR, KEAP1, KIT, KLF2, KLF4, KLHL6, KMT2A, KMT2B, KMT2C, KMT2D, KRAS, LCK, LDLRAP1, LEPROTL1, LYN, LZTR1, MALT1, MAP2K1, MAP2K2, MAP2K4, MAP2K7

Column: 40478_2023_1695_MOESM1_ESM.xlsx-List_of_genes_NGS-MAP3K1
Genes (47): AFDN, MAPK1, MAX, MBD4, MCL1, MDM2, MDM4, MECOM, MED1, MED12, MED16, MEF2B, MEF2C, MEN1, MET, MFHAS1, MGA, MITF, MLH1, MLH3, MN1, MPL, MRE11, MSH2, MSH3, MSH6, MST1R, MTHFR, MTOR, MUTYH, MYB, MYC, MYCL, MYCN, MYD88, MYO3A, MYOD1, NAF1, NAV3, NBN, NCKAP1, NCKAP1L, NCOR1, NCOR2, NF1, NF2, NFE2L2

Column: 40478_2023_1695_MOESM1_ESM.xlsx-List_of_genes_NGS-NFKBIE
Genes (49): NIPBL, NOTCH1, NOTCH2, NOTCH3, NOTCH4, NPM1, NQO1, NR2F2, NRAS, NSD1, NSD2, NT5C2, NTHL1, NUMA1, NUP214, NUP93, OTX2, PALB2, PAX5, PAX6, PBRM1, PCBP1, PDGFRA, PDGFRB, PGR, PHF10, PHF6, PHGDH, PHOX2B, PIK3C2B, PIK3CA, PIK3CB, PIK3CG, PIK3R1, PIK3R2, PIM1, PKD1, PLCB4, PLCG1, PLCG2, PLEKHS1, PMS1, PMS2, POLD1, POLE, POLE2, POLR2D, POT1, PPM1D

Column: 40478_2023_1695_MOESM1_ESM.xlsx-List_of_genes_NGS-PPP2R1A
Genes (48): PPP6C, PRDM1, PREX2, PRIM2, PRKCI, PRKD1, PRKD2, PRPF8, PRSS8, PTCH1, PTEN, PTPN11, PTPRB, PTPRD, PTPRT, PXDNL, QKI, RAB40A, RAC1, RAD21, RAD50, RAD51, RAD51B, RAD51C, RAD51D, RAD54L, RAF1, RASA1, RASA2, RB1, RBBP6, RBM10, RECQL4, RET, RHEB, RHOA, RICTOR, RIMS1, RIT1, RNF169, RNF43, ROBO1, ROBO2, ROS1, RPL22, RPL5, RPTOR, RUNX1

Column: 40478_2023_1695_MOESM1_ESM.xlsx-List_of_genes_NGS-RXRA
Genes (49): SAMD9, SAMD9L, SARAF, SBDS, SDHA, SDHB, SDHC, SDHD, SETBP1, SETD2, SETDB1, SF3B1, SF3B2, SGK1, SH2B3, SLC1A2, SLC29A1, SLC2A9, SLIT2, SLX4, SMAD2, SMAD3, SMAD4, SMARCA2, SMARCA4, SMARCB1, SMARCC1, SMARCC2, SMARCD1, SMARCD2, SMARCD3, SMARCE1, SMC1A, SMC3, SMO, SMUG1, SNCAIP, SNX25, SOCS1, SOX10, SOX2, SOX9, SPEN, SPOP, SRCAP, SRP72, SRSF2, SS18, STAG1

Column: 40478_2023_1695_MOESM1_ESM.xlsx-List_of_genes_NGS-STAG2
Genes (48): STAT3, STAT5B, STAT6, STK11, STMN2, SUFU, SUZ12, SYF2, TAF1, TAF1L, TBC1D12, TBL1XR1, TBR1, TBX3, TCF12, TCF3, TCF4, TCF7L2, TDG, TENT5C, TERT, TET1, TET2, TET3, TGFBR2, THAP12, THBS1, THSD7B, TLR4, TNF, TNFAIP3, TNFRSF14, TP53, TP53BP1, TP73, TRAF2, TRAF3, TRRAP, TSC1, TSC2, U2AF1, U2AF2, UBE2K, UBR5, VEGFA, VHL, WAS, WASF1

Column: 40478_2023_1695_MOESM1_ESM.xlsx-List_of_genes_NGS-WASF2
Genes (20): WASF3, WDR74, WRN, WT1, XPO1, XRCC1, XRCC2, XRCC3, ZDHHC19, ZFHX3, ZFP36L1, ZFP36L2, ZIC1, ZMYM3, ZMYM4, ZNF143, ZNF292, ZNF471, ZNF750, ZRSR2

Column: 40478_2023_1695_MOESM1_ESM.xlsx-List_of_genes_RNA_seq-ABI1
Genes (497): ABL1, ABL2, ACACA, ACE, ACER1, ACKR3, ACSL6, ADD3, ADGRG7, AFDN, AFF1, AFF3, AFF4, AGR3, AHI1, AHRR, ALK, ANKRD28, AR, ARHGAP20, ARHGAP26, ARNT, ASPSCR1, ASTN2, ATF1, ATIC, ATP1B4, AUTS2, BACH2, BAG4, BAIAP2L1, BAZ2A, BCAS3, BCAS4, BCL10, BCL11A, BCL11B, BCL2, BCL2L1, BCL3, BCL6, BCL9, BCOR, BCR, BDNF, BICC1, BIRC3, BIRC6, BRAF, BRD1, BRD3, BRD4, BRWD3, BTBD18, BTG1, C2CD2L, CAMTA1, CAPRIN1, CARS1, CASP7, CBFA2T3, CBFB, CBL, CCAR2, CCDC28A, CCDC6, CCDC88C, CCNB1IP1, CCNB3, CCND1, CCND2, CCND3, CD74, CDH11, CDK5RAP2, CDK6, CDX1, CDX2, CEBPA, CEBPB, CEBPD, CEBPE, CEP170B, CEP43, CEP85L, CFAP68, CHD6, CHIC2, CHMP2B, CHST11, CIC, CIITA, CIP2A, CLP1, CLTC, CLTCL1, CMKLR1, CNBP, CNOT2, CNTRL, COG5, COL1A1, COL1A2, COL6A3, COX6C, CPSF6, CRADD, CREB1, CREB3L1, CREB3L2, CREBBP, CRLF2, CRTC1, CSF1, CSF1R, CTDSP2, CTNNB1, CUX1, DAB2IP, DACH1, DACH2, DDIT3, DDX10, DDX20, DEK, DMRT1, DNAJB1, DPM1, DRC9, DUSP22, DUX4, EBF1, EEFSEC, EGFR, EGR1, EGR2, EGR3, EGR4, EIF4A2, ELF4, ELK4, ELL, ELN, EML1, EML4, EP300, EP400, EPC1, EPOR, EPS15, ERBB3, ERC1, ERCC1, ERG, ERLIN2, ESR1, ETS1, ETV1, ETV4, ETV5, ETV6, EWSR1, EZR, FCGR2B, FCRL4, FEN1, FEV, FGF8, FGFR1, FGFR1OP2, FGFR2, FGFR3, FGFR4, FHIT, FIP1L1, FLI1, FLNA, FLT3, FLT3LG, FNBP1, FOSB, FOSL1, FOXO1, FOXO4, FOXP1, FRK, FRYL, FUS, GAS7, GATA1, GIT2, GLI1, GOSR1, GOT1, GPR34, GRHPR, GRID1, GTF2I, H2AX, H4C9, HAS2, HEY1, HHEX, HIP1, HIPK1, HLF, HMGA2, HNF1A, HOXA10, HOXA11, HOXA13, HOXA9, HOXC11, HOXC13, HOXD11, HOXD13, HSP90AA1, ID4, IKZF1, IL2, IL21R, IL3, INPP5D, IRAG2, IRF2BP2, IRF4, IRS4, ITK, JAK1, JAK2, JAZF1, KANK1, KAT6A, KAT6B, KDM5A, KIF5B, KMT2A, KNL1, KPNB1, KSR1, LASP1, LCK, LCP1, LGR5, LHFPL6, LHX2, LHX4, LMBRD1, LMO1, LMO2, LNP1, LPP, LPXN, LRRC37B, LTBP1, LYL1, MACROD1, MAF, MAFB, MALT1, MAML2, MAPRE1, MBNL1, MBTD1, MEAF6, MECOM, MLF1, MLLT1, MLLT10, MLLT11, MLLT3, MLLT6, MN1, MNX1, MRTFA, MRTFB, MSI2, MSN, MUC1, MUTYH, MYB, MYBL1, MYC, MYH11, MYH9, MYO18A, MYO1F, NAB2, NAPA, NBR1, NCOA1, NCOA2, NCOA3, NDE1, NF1, NFATC2, NFIB, NGF, NGFR, NIN, NIPBL, NKX2-5, NONO, NOTCH1, NPM1, NR4A3, NR6A1, NSD1, NSD2, NSD3, NT5C2, NTF3, NTF4, NTRK1, NTRK2, NTRK3, NUMA1, NUP107, NUP214, NUP98, NUTM1, NUTM2A, NUTM2B, OFD1, OGA, OLIG2, OLR1, OMD, P2RY8, PAPPA, PATZ1, PAX3, PAX5, PAX7, PAX8, PBX1, PCM1, PDE4DIP, PDGFB, PDGFRA, PDGFRB, PER1, PHF1, PHF23, PICALM, PIM1, PLAG1, PLPP3, PML, POM121, POU2AF1, POU5F1, PPARG, PPARGC1A, PPFIBP1, PPP2R1B, PRCC, PRDM16, PRKACA, PRKAR1A, PRKG2, PRRX2, PSIP1, PSMD2, PTPRR, RABEP1, RAD51B, RAF1, RANBP2, RAP1GDS1, RARA, RBM15, RBM6, RCOR1, RCSD1, RET, RHOH, RNF213, ROS1, RPL22, RPN1, RREB1, RRM1, RTEL1, RUNX1, RUNX1T1, SARNP, SEC31A, SEPTIN5, SEPTIN6, SEPTIN9, SERPINE1, SERPINF1, SET, SETBP1, SFPQ, SH3D19, SH3GL1, SIK3, SLC34A2, SLC45A3, SLCO1B3, SMAP1, SMARCA5, SMARCB1, SORBS2, SORT1, SP3, SPECC1, SPTBN1, SQSTM1, SRF, SRSF3, SS18, SS18L1, SSBP2, SSX1, SSX2, SSX4, ST6GAL1, STAT5B, STAT6, STRN, SUGP2, SUZ12, SYK, TACC1, TACC2, TACC3, TAF15, TAFA2, TAL1, TAL2, TAOK1, TBX15, TCF12, TCF3, TCL1A, TCTA, TEAD1, TEAD2, TEAD3, TEAD4, TEC, TENM1, TET1, TFE3, TFG, TFPT, TFRC, TGFBR3, THADA, THRAP3, TIRAP, TLX1, TLX3, TMPRSS2, TNFRSF17, TOP1, TOP2B, TP53BP1, TPM3, TPM4, TRHDE, TRIM24, TRIP11, TRPS1, USP16, USP42, USP6, VGLL3, WASF2, WDR18, WDR70, WSB1, WT1, WWTR1, XIAP, YAP1, YTHDF2, YWHAE, ZBTB16, ZC3H7A, ZC3H7B, ZFP64, ZFPM2, ZFTA, ZFYVE19, ZMIZ1, ZMYM2, ZMYND11, ZNF207, ZNF384, ZNF444, ZNF521, ZNF585B, ZNF687
